Gene lists read by software from the paper's tables and supplementary files (Rummagene). Names were converted to human gene symbols, whatever the organism studied; row order is not kept.

Genes (89): ADAM12 ADAMDEC1 ADAMTS14 ALPK2 ANO3 ANXA8 ANXA8L1 ARSI ASPN ATP10B BMP7 BMP8A BNC1 CCL22 CCN4 CCR7 CFB CHI3L1 CILP2 COL10A1 COL11A1 COMP CORIN COXFA4L3 CR2 CTSV CXCL13 DSG3 DUOX2 DUOXA2 EDAR EPYC FAP FCRLA FGFBP1 FN1 FSTL4 GJB3 GRAMD1B GREM1 GRP H2AC14 HSPB3 ITGB6 KERA KIF26B KLK10 KRT13 KYNU LAMP5 LRRC15 LUM LYPD3 MATN3 MMP1 MMP10 MMP11 MMP13 MS4A1 MUC4 MUC5AC MUC6 NCCRP1 ODAPH PGLYRP4 PI3 PLA2G2D PLPP4 POSTN PTHLH RGS4 RHCG RNASE7 S100A2 SCEL SCG5 SERPINB2 SERPINB3 SERPINB4 SERPINB7 SERPINE1 STAP1 SULT1E1 SVOPL TDO2 TGM1 TIMD4 TMPRSS11A WNT2
Column: mmc1.docx-1-gene

Genes (366): AARD ABCC6 ABCG8 ACADL ACBD7 ACOT12 ADAMTS19 ADCY5 ADH1A ADRA1A ADRB1 AGFG2 AHSP ALAS2 AMY2A ANGPT4 ANGPTL5 ANGPTL8 ANKRD30A ANKRD33 AQP2 AQP5 AQP6 AQP7 ARFGEF3 ARHGEF38 ASPNAT ASTN1 ATP1A2 ATP2B2 AVPR2 AZGP1 BCAN BEND2 BHLHA15 BPIFB2 BPIFB6 BSPRY C10orf71 C10orf90 C14orf180 C1QTNF9B C1orf87 C2orf72 C8orf34 C9orf152 CA10 CA4 CADM2 CALB2 CALML5 CAPN9 CCDC160 CCDC181 CDH12 CDH20 CEBPA CELF5 CFD CHRM1 CHRM3 CHST9 CLCNKB CLDN3 CLDN8 CLGN CLUL1 CLVS2 CNMD CNTD1 CNTFR CNTN2 CNTNAP4 COL28A1 COL9A1 CPLX3 CPNE4 CPSF4L CRISP2 CRISP3 CRX CRYM CSN1S1 CSN3 CTNNA2 CXXC4 CYP2A6 CYP2C18 CYP3A4 DAB1 DCAF12L2 DCDC2 DCX DGAT2 DHRS2 DLGAP1 DMRT2 DMRTA1 DNAJC22 DSG1 EDN3 ELAPOR1 ELF5 EMILIN3 ENHO ENPP3 ENTPD2 EPB42 EPHA5 EPHA7 ERBB4 ERICH2 ETV1 EYS FAM178B FAM180B FAM181B FAM3B FAM3D FASN FBN3 FBXL16 FBXO40 FGFBP2 FLRT1 FOLH1 FRMD1 FRMPD1 FSD2 FYB2 G0S2 GABRA4 GFAP GFI1B GJB1 GJC3 GLB1L3 GLYATL1 GLYATL2 GNMT GOLGA8S GP2 GP9 GPD1 GPRC5D GPRC6A GPRIN2 GPT GPT2 GREM2 GRIA2 GRIA4 GRIN2C GYG2 GYPB HBA1 HBA2 HBB HBE1 HBG2 HBM HBQ1 HCAR1 HEMGN HEPACAM HEPACAM2 HIF3A HLF HPD HPSE2 HSD11B2 HSPB7 IFIT1B ITIH6 ITPRID1 KCNA4 KCNE5 KCNIP2 KCTD4 KIF12 KIF1A KLB KLF15 KLK1 KLK2 LDLRAD1 LDLRAD2 LEFTY1 LEP LGALS12 LIPE LMAN1L LMOD3 LPL LRP2 LRRC26 LRRC31 LRRTM1 MATN4 MDGA2 MGAM2 MLPH MLXIPL MMD2 MOGAT1 MORC1 MPIG6B MPPED1 MRAP2 MT1A MT3 MTUS2 MUC5B MYBPC1 MYH1 MYH2 MYH7 MYL1 MYOT MYOZ1 NCMAP NDST4 NECAB1 NEURL3 NKX3-1 NPY5R NR1I2 NRAP NRG3 NRTN NXPE2 NXPE4 NXPH1 NYAP1 ODAM OPRK1 OR52K1 OXGR1 PAX9 PCDH10 PCDHA12 PCDHA13 PCK1 PCSK2 PDE11A PEX5L PF4 PGCKA1 PGLYRP1 PHACTR3 PHGDH PHOSPHO1 PIGR PIK3C2G PIP PKDREJ PLAAT5 PLCB4 PLD5 PLEKHS1 PLIN1 PLIN4 PLIN5 PLPPR1 PPP1R1B PPP1R9A PRB3 PROM1 PRPH PRR15L PRR18 PRR27 PRR4 PRRT4 PRSS33 PTCH2 PTPRQ RALYL RAP1GAP RBP4 REG4 RET RFX6 RIMS1 RIMS4 RNASE8 ROPN1 ROPN1B RXRG SCD SCGB3A1 SCGN SCML2 SCN4A SEMA3E SGK2 SH3BGRL2 SHISA9 SLC13A2 SLC14A2 SLC19A3 SLC22A10 SLC25A18 SLC26A5 SLC29A4 SLC36A2 SLC4A1 SLC5A7 SLC6A2 SLC7A10 SLC7A14 SLC9A2 SLC9A4 SLCO1A2 SLFN14 SLITRK1 SLITRK3 SLITRK5 SLITRK6 SMYD1 SORBS1 SOSTDC1 SOX10 SPHKAP SPX SRARP SRCIN1 SRMS STATH STBD1 SYCP1 SYT13 SYTL5 TCEAL2 TCEAL5 TDRD5 THRSP TMC2 TMEFF2 TMEM132B TMEM132C TMEM221 TOX3 TRARG1 TRIM58 TRPV6 TSPAN8 TTLL6 TTPA TUBB1 UGT2B7 UGT3A1 UNC13C UPP2 VIT WEE2 WIF1 WNK2 WNK4 WNT8B WWC1 XIRP2 ZBTB16 ZG16B ZNF560 ZP2
Column: mmc1.docx-2-gene

Genes (63): ADAMTS6 AJAP1 AKR1B10 ANO3 ANXA8 ASPN BMPR1B C2orf66 CCN4 CERS3 CFB COL10A1 COL11A1 COX6B2 CPA4 DIRAS3 DSG3 FGFBP1 FSTL4 GBP6 GDPD2 GJB6 GRAMD1B GREM1 GSDMC HSPB3 IGFL1 IL20 ITGB6 KCNJ18 KIAA1549L KRT15 KRT6B LGALS9B LRRC15 MMP1 MMP10 MMP11 MMP13 MUC5AC MUC6 NETO2 ONECUT2 OXTR PCSK1 POSTN PPEF1 PPP2R2C PRSS3 RARRES1 S100A2 SCG2 SCGB2A2 SERPINB3 SH3GL2 SLC44A5 SLC5A8 SLC9A3 SLCO1B3 SSUH2 ST6GAL2 TFPI2 VMO1
Column: mmc1.docx-3-gene

Genes (257): ABCB5 ACKR1 ADAM33 ADAMTS8 ADGRE3 ADGRG3 ADH1B ADIPOQ AHSP AIRE ALAS2 ANGPT4 ANGPTL5 AOC3 APOBR AQP9 ARC ARG1 ATP1A2 AVPR2 BEND2 C11orf21 C14orf180 C18orf32 C19orf38 C1QTNF9B C5AR1 C6orf58 CA1 CA7 CABP7 CADM3 CALCB CCDC175 CCL16 CCL2 CCL23 CCR10 CCR3 CD300LG CDH12 CES5A CFD CFP CHRDL1 CIDEC CILP CLC CLDN5 CLEC3B CLEC4D CLEC4E CLEC4G CLVS2 CMTM2 CMTM5 CNTFR CNTN2 CNTN5 CORO1A CR1L CRISP3 CSF3R CXCR1 CXCR2 DAB1 DOK3 DPEP3 DPT DRC7 ELANE EPHA7 FAM180B FAM229A FCAR FCGR3B FCN1 FFAR2 FFAR3 FGFBP2 FGR FMN2 FNDC11 FPR2 FRMD1 FUT7 FXYD1 GATA1 GFI1B GFRA3 GLT1D1 GLYAT GNRH2 GOLGA6A GP5 GP9 GPBAR1 GPD1 GPIHBP1 GPR88 GZMM HBA1 HBA2 HBB HBG1 HBG2 HBM HEATR9 HEMGN HEPACAM HIF3A HK3 HLX HSPA6 HSPB2 HSPB6 ICAM3 ICAM4 IFIT1B IL18RAP ITGA2B ITGA7 KCNA5 KCNIP2 KLB KLF1 KLF2 KLHL33 LCN10 LEP LGALS12 LGI4 LILRA1 LILRA2 LILRA5 LILRA6 LILRB2 LILRB3 LIPE LMTK1 LMX1A LRRC25 LTB LVRN LYL1 LYZ MAB21L2 MAP3K15 MATN4 MEFV MGAM MGAT4C MLXIPL MMP25 MORC1 MPIG6B MRAP MT1G MT1M MTHFS MUC5B MUC7 MYL4 MYO1F MYT1L NCF1 NCR3 NEU4 NFAM1 NFE2 NLRP12 NLRP6 NPR1 NPY1R NRGN OR2W3 OSR1 PADI4 PAX3 PCOLCE2 PCSK2 PEAK3 PF4 PF4V1 PGLYRP1 PHOSPHO1 PI16 PIP PLAAT5 PLAC9 PLIN1 PLIN4 PLXNA4 PPBP PRAM1 PRB2 PRB3 PRB4 PRDM16 PRKCG PROK2 PRRT4 PRSS33 PTCH2 PVRIG RASGRP4 RBP4 RGL4 RGR RIMS4 ROPN1L RSPH6A RXRG S1PR4 SCML2 SCN1A SCN4A SELL SGCG SIGLEC11 SIGLEC5 SLC11A1 SLC17A7 SLC19A3 SLC1A6 SLC24A4 SLC25A18 SLC4A1 SLC7A10 SOAT2 SOX18 SPI1 SPRR2F SPTA1 SSTR3 STX11 SYNE3 TBX21 TIMP4 TMEM132C TNMD TNXB TPO TRARG1 TREM1 TREML2 TRIM50 TRIM58 TSPAN32 TTLL6 TUBB1 TULP1 VASN VIL1 VSTM1 XPNPEP2 ZDHHC19
Column: mmc1.docx-4-gene

Genes (167): AAMDC ABCA7 ABCC4 ABCC5 ABI2 ABLIM2 ACBD5 ACOT7 ADA ADCK5 ADCYAP1R1 ADGRD1 AMPD3 AMY1A AP4B1 AR ARAP2 ARHGAP24 ARHGAP28 ASIC1 ATAD2B ATP10B ATP2A3 ATP6V0E2 BCL2 BGN C19orf47 CAMSAP2 CAMSAP3 CD247 CD3G CD72 CDH11 CDH6 CHN1 CHST4 CLIP4 COL10A1 COL11A1 COL6A3 COXFA4L2 CTPS2 CTSD DDAH1 DHX57 DNAI4 DPP4 DRAM2 DUS1L ECT2 EDARADD EIF4A1 ERCC6 EVA1A EYA3 FAM114A2 FGR FHOD3 FUOM GLB1L GLDN GPAM GPRIN3 HECW2 ICMT IFT80 IFT88 IL21R IL4R INPP5J INSIG1 ISLR ITIH4 JUP KBTBD8 KIF23 LAMB1 LDHD LIPE LOXL1 LZTS1 MAGED1 MAP4K1 MAP4K5 MCM3AP MMP11 MMP24OS MREG MRPL18 MTERF1 MYBL2 MYH14 NCAPD3 NFKBIZ NLRX1 NRXN3 OSBP2 OXR1 PARP6 PBX3 PCK2 PDE4A PHF23 PHGDH PIPOX PITPNB PKM PNPLA7 POLD4 POSTN POT1 PPP1R16A PRDM2 PRICKLE4 PROM1 PSME3IP1 PTPN22 RAD9A RANBP1 RASGRP1 RDH5 RGS5 RHCG RHOQ RPE RPL17 RPS19 RUNX1 RUNX2 SATB2 SCAPER SCGB3A1 SETD6 SHFL SIRPG SLAMF6 SLC19A1 SLC1A3 SLC25A10 SLC29A2 SNUPN SP140 SPATA13 SPIRE1 SULF1 TAFA5 TBC1D4 TCN2 TECR TGOLN2 THAP3 TNIK TPX2 TRNT1 TSPAN8 TSTD1 TTC3 TWNK UCHL1 VCAN WNT2 ZNF17 ZNF395 ZNF414 ZNF512 ZNF624 ZNF773
Column: mmc1.docx-5-gene_name

Genes (82): ACOT7 ADD1 ADGRG2 ALMS1 APOBEC3A ATP2A2 ATP6V1H BPIFA1 CCDC88B CD109 CDK2AP2 CNIH4 CTBP2 CTSV CTTN CYGB DALRD3 DAZAP2 DDX42 DOK4 ECE1 ECT2 EPB41L4B FBLN2 FBXL2 FCRL5 FGD6 FXYD1 GABPA GCH1 GMEB2 GPAM GPRC5C HECW2 HNRNPA2B1 HSD11B1 IGLL5 IL1RAP IL6R IMPDH1 IRGQ KATNAL2 KCNS3 KDM2A KRTCAP2 LEF1 LZTS3 MED25 MTCL1 NAA50 NECTIN2 NGLY1 NRP1 PAXX PGM2L1 PHTF2 PLCB2 PORCN POSTN RAB28 RASGRP3 RPS10 RUNX2 SEC16A SERPINB8 SH3PXD2B SLC75A1 SNCA SNRNP25 SPECC1 SPHK2 SPINT2 SULF1 SULF2 TSHZ3 UQCRB ZBTB21 ZBTB38 ZDHHC16 ZNF354B ZNF395 ZNF92
Column: mmc1.docx-6-gene_name

Genes (101): ADCY5 ADCYAP1R1 ADRA1A ADRB1 AHSP ALAS2 AR ATP2B2 AVPR2 BGN BPIFB2 CA10 CALB2 CCR7 CHRM1 CHRM3 CHST4 CLVS2 CNTN2 CNTNAP4 COMP CXCL13 DCX DGAT2 DSG1 DSG3 EDN3 ETV1 EVA1A FASN FBXL16 FBXO40 FN1 FOLH1 GPD1 GPRC6A GPT GRIA2 GRIA4 GRIN2C GRP HBA1 HBA2 HBB HBE1 HBG2 HBM HBQ1 HCAR1 HECW2 INSIG1 KBTBD8 KIF12 KIF1A KIF23 KIF26B KLK2 LAMB1 LEP LIPE LPL LRRTM1 LUM MLXIPL MMD2 MMP1 MT3 MUC4 MUC5AC MUC5B MUC6 MYBPC1 MYH1 MYH14 MYH2 MYH7 MYL1 MYOT MYOZ1 NKX3-1 NPY5R NXPH1 OPRK1 OXGR1 PCK1 PCK2 PF4 PI3 PLCB4 PLIN1 POSTN PPP1R1B SCD SLC1A3 SPHKAP TGM1 TGOLN2 THRSP TTC3 VCAN ZBTB16
Column: mmc1.docx-7-Gene

Genes (71): ADGRG3 ADIPOQ AHSP ALAS2 AQP9 ARG1 C5AR1 CCL16 CCR10 CCR3 CD109 CFD CFP CIDEC CLEC4D CNTN5 CRISP3 CXCR1 CXCR2 FCAR FFAR2 FFAR3 FGR FPR2 GATA1 GFI1B GNRH2 GPIHBP1 HBA1 HBA2 HBB HBG1 HBG2 HBM HK3 ITGA2B ITGA7 ITGB6 KLF1 LEP LILRA1 LILRB3 LIPE LYL1 LYZ MGAM MMP25 MUC5AC MUC5B MUC6 MUC7 MYO1F NCF1 NFE2 NPY1R OXTR PF4 PGLYRP1 PLCB2 PLIN1 PPBP PROK2 PRSS3 S1PR4 SLC11A1 SNCA SPI1 SSTR3 TNXB TREM1 XPNPEP2
Column: mmc1.docx-8-Gene

Genes (35): ABCA7 AR ATP2B2 BGN CCR7 CEBPA CNTN2 COL11A1 COMP CTSD DGAT2 FASN FN1 GFAP GPT GRIA2 LEP LIPE LPL LUM MLXIPL MMP1 MMP13 MYH2 NR1I2 PCK1 PKM PLIN1 POSTN RUNX2 SCD SERPINE1 SLC4A1 SOX10 VCAN
Column: mmc1.docx-9-Immune_hot_PPI_hubgene

Genes (31): C5AR1 CCL2 CCR10 CCR3 CSF3R CXCR1 CXCR2 ELANE FCGR3B FGR FPR2 GATA1 HBB ITGA2B LEP LILRB2 LIPE LYZ NPY1R PF4 POSTN PPBP RUNX2 S1PR4 SELL SLC17A7 SLC4A1 SNCA SPI1 SPTA1 TREM1
Column: mmc1.docx-9-Immune_cold_PPI-hubgene

Paper: PMC9352547
